Paper: PMC11621786
Source: Rummagene, which extracts columns of genes from supplementary tables. Genes are given as human symbols even where the study used another organism, and not in the table's order.

Column: 41598_2024_82208_MOESM1_ESM.xlsx-Supplementary_Table_S6-Supplementary_Table_S6_Network_based_features_with_their_label_used_in_the_model_training
Genes (2160): SLC13A5, SIRT2, CNNM2, PRRT2, PQBP1, CDKN1B, HTR6, SMPD3, PCNT, MTPAP, PRKAR1A, UMOD, AKT1, ST3GAL4, TRPM7, NR4A3, MSC, MUL1, SDC2, PNO1, CA12, FAM47E, MYO5C, TRMO, SLC16A1, AHR, CASP1, CREB1, PAG1, NGFR, PRKCD, AGT, LGI1, DBI, TPI1, FBXW10B, SLC25A3, LIMK1, CREBBP, LRRK1, WIF1, LIN28A, CX3CL1, CYBB, DBNL, DAO, MTTP, PDK1, CSF3, IL10, ADGRB1, MYDGF, AOC1, ESRRG, EGF, GIGYF2, ALAS1, TFRC, MED23, MFGE8, GDNF, CFP, PTGER2, DCDC2, XYLT2, ATF4, IL4, MT-ND4, NTF3, SELP, CD68, PSMD11, CYP4F3, VSNL1, MT-CO1, TOM1L2, TTBK2, RMDN2, NMD3, TRIM32, CIP2A, SORBS3, ABCB1, EEF2K, RAB7A, GPX6, ANPEP, CASR, RGS9, EFHD2, FBP1, MECP2, LSAMP, NOS1, SUCLA2, HSPB8, FGF8, FNDC5, MAP3K11, H2BC12L, IL12A, NCAPD2, TPP1, YWHAE, TFCP2, IKBKB, HSPA9, WNT1, PCNA, ENO1, PRKAA1, HGF, BRCA1, LOX, NLRC4, GPR55, AVP, RCAN1, AGTR1, ATP13A2, SP1, UCP2, IGF1, GSN, CASS4, SESN3, PDIA2, NFKBIA, COL3A1, ELF3, OGA, LTA, FANCD2, AEBP1, MCAT, TRPC6, ABCC2, CCN2, RNASE1, EPDR1, TLE1, PIK3CG, NDUFV2, CAST, RPL23A, F2, MBTPS1, DGKQ, IL22, GRN, SLC6A3, APLNR, CHGA, NDUFS7, SRSF4, NLN, ANP32A, MTHFD1, ITGAM, TAF1, SRSF2, XPNPEP1, NPEPPS, RPL29, DIO2, DAB1, SLC9A8, DUSP1, HSPA4, PSAT1, DOCK3, DVL1, XBP1, DCTN4, ECHDC3, RBM8A, TMEM163, SCN1A, ARMS2, CCND3, BMAL2, TAS1R2, RB1, TMC3, GIP, CSRP3, CYP1B1, IL2RB, HIVEP3, DHX40, HSP90B1, P2RY1, CYP17A1, CTSC, PENK, BAP1, SORCS3, LMX1B, TCF3, CEBPB, DEK, FLT1, CTSF, MDGA2, ITGB1, CD19, RENBP, SCARB2, RAB32, PRKCG, SLC19A1, CETP, COMT, SREBF1, SYT1, MATN3, OXER1, CTBP1, MNAT1, MRC1, NEUROG2, DCX, ST6GAL1, PCSK9, GDE1, EIF2AK3, DHRS11, DRD4, PPP1R1A, TMEM106B, SKIL, RALBP1, ATCAY, NRGN, NSF, RELA, PTGER4, NFE2, SGCG, CRK, MCU, IL6, LIF, IL1R1, CFLAR, RBM19, HNRNPA1, MYD88, ADAMTS2, DICER1, SLC9A6, SHBG, AHSG, HSPG2, PLA2G3, DCC, PPARG, PRND, PTPN5, PAK1, MRGPRX3, LONP1, THBS1, YKT6, F9, PNP, AIFM1, ARFGEF1, SOD3, CEL, SAMD9, GHSR, F2RL3, REM1, PON1, EIF4G1, P2RY11, PLCG2, RNF19A, GRK5, TIGAR, DAXX, GAST, TALDO1, IL1RAP, SYN3, PI4KA, RUNX1, TCEA1, MAG, STIP1, XIAP, DLGAP4, SCRN1, HCRT, DAPK1, STAR, SOST, EGR1, CTNND2, DNAJC6, POLE, MAPK7, NUP62, PKD1, APOA1, FTO, HDAC1, APEX1, FOLH1, OPRM1, RIPK3, CYP2D6, SIGLEC7, TRIM9, EPHX1, SYT17, CIT, GABARAP, SLC25A27, CASP6, PRSS3, TBC1D5, PDE8B, FAM20C, CDKN1A, AIF1, PM20D1, NMNAT2, LAMB2, GLRA2, MBTPS2, FA2H, CLN6, NFKB2, PHB2, SEC22A, IL5, AP2A2, CXCR2, HTRA2, BMP4, SLC16A7, SNX6, TMEM175, PTH, VEGFA, TNKS2, TET2, DNAH8, CTXN3, GIT1, ITGA8, MELTF, YOD1, GET3, COMMD3-BMI1, ECE1, PTGER3, LHFPL2, HSD17B7, MSX1, PCDH11X, DNAJC14, H6PD, GRIA1, IRF6, XRCC3, KCNIP3, ABCG2, CLK1, RNPS1, NOX4, CEACAM20, BMX, CGB8, HCAR2, HLA-C, TSPO, TST, HMGA1, TMEM59, KLK3, SETMAR, TMEM97, NCKAP1, CCND1, SDHA, FHL5, HFE, ICAM1, NBEAL2, UBQLN2, TRPV1, XPR1, POLD1, PPARA, PPBP, TUBA1B, PIN1, F11, ADRB1, CD44, GLS, TCL1B, CD69, RGS2, GBF1, MAOA, LPAR3, WBP1L, NEUROD6, TRAT1, ABCA1, TBCA, NPC1, ATP2B3, REL, ELANE, EDN1, FAIM2, SF3B1, SOX6, SLC6A8, PXDNL, NAPSA, GBA1, ORM1, ADAMTS4, COL18A1, PPP1CA, CACNA1A, SELENOH, ARFGAP1, NR3C2, SART3, IL6R, EPO, PLK2, MMP9, MMEL1, CTNNA3, RPS25, IFNG, LMTK2, ADIPOR1, ACSBG1, TLR2, DPP7, KIF5A, MYL4, HEXA, CDK5R1, APOC1, NHS, PSEN1, FDPS, NPDC1, LBP, COL4A2, NUDT1, CYP1A2, FLT4, RPS6KB1, PFN1, EPHB2, GEMIN7, SV2C, FXYD1, HMGCS2, BRS3, IREB2, LAG3, PSMB8, MYO16, DTNBP1, SNAP25, JPH3, NUCKS1, RYR2, SOX2, UBAC1, LGALS4, TAP1, NF1, GPR151, HGS, PER1, ATP5F1A, PLA2G7, PDGFRB, ALDH2, MEGF10, COASY, FFAR1, RAB6B, MC1R, NPL, PDE4A, KCNA5, FZD4, UBE2Z, TYRO3, GLUL, ASXL1, PREP, ADAM17, CDK4, SRL, NGB, DHDDS, SNRPF, CD47, USO1, LILRB1, SH2B1, TOMM40, WDHD1, GPR65, DGKD, SAR1B, ASCC1, TSBP1, SERPINA3, PPIL2, SIRPB1, CAV2, XK, NQO1, ULK1, SDHAF1, HOOK2, IFNB1, MT-ND3, BAG3, CACNG5, ASAH1, TMED7, GPER1, EHHADH, SPI1, TRIM13, VPS41, GRK2, TTR, MAK16, GPRC6A, PTGES, SERPINF2, COPS5, SLC25A28, APOB, NPY, AGRN, SCD, GDF5, TYK2, CD200R1, SET, PANK1, PSMB9, LAMP2, CTF1, FDXR, NPM3, QSOX1, IL33, PAX4, PNOC, CXCR3, CCDC62, FADD, PDSS2, HEBP1, CYP27A1, GGT1, AMPH, INPP5D, CACUL1, AATF, CLPTM1, HLA-DRB5, SPRY1, ALB, PSPN, F2RL1, BPTF, DPPA2, LRRC4, SYNE1, GLB1, PPP1R15A, RHEB, UBE2K, NAT2, ASPSCR1, UBR5, PROKR2, MEOX2, ZP3, UQCRFS1, MTX1, PSMD7, TCF7L2, RBFOX1, DNAJC13, CAMK4, HAMP, SUMO1, MT-CYB, HCRTR2, UQCRH, PTK2B, ANG, SNCB, IGFBP2, ROS1, SDF4, HP, APLP1, MS4A4A, RHOV, GSTP1, CLSTN2, FASLG, SFPQ, LRRTM3, ANXA6, CD14, CDR2, ESR2, CDCP2, CYP19A1, EGLN1, PRDX6, ENO2, OPN3, ODC1, EPHX2, APLP2, KRT10, KCNMA1, RBP4, CALB2, FPR2, CTNNBL1, MDM2, ABCA7, SELENOP, NNMT, PYCARD, ABCC8, KLF6, MSRA, GSR, IL1A, CD2AP, TXNRD1, NPC2, POLB, EIF2S1, POU5F1, ATF7IP, CPE, RTN4R, TF, USP25, POTEF, WFS1, TRPC1, NLRP3, SLC39A8, MYC, CPOX, TAS2R38, ELF4, ATP6V0A2, FOXO3, CD28, TGM2, SIGMAR1, PHLDA2, TAB3, STMN2, LYZ, NAA50, ANO3, THY1, AIMP2, PAPOLA, ASAH2, SERPINE1, ITGAX, NKTR, SIRT3, HAP1, TIMP4, DDR1, FMN2, PNPLA6, PSMC1, ERBB3, GADD45A, FANCB, APC, GABPA, CD36, VWF, PNMT, TET1, DBN1, LRP8, SGSM3, MEF2A, INS-IGF2, VAV1, NCSTN, TYMS, DECR1, S100A9, PAEP, APOA5, PCSK1, NPM1, IGFBP3, CKB, IDH2, PSMG1, CHP1, JTB, ST13, NOCT, ATXN10, POLG, SGO1, CCL26, PITX2, AHSA1, GBE1, GBA2, CST3, ADIPOQ, REST, MAP3K5, ABCD1, IL1B, IGSF23, KANSL1, MGAM, PODXL, HTR7, MLKL, MTNR1A, ATP12A, PLK1, ADRA2B, MIF, GEMIN4, EWSR1, FGG, SPTLC1, LCMT1, PLAU, SMARCA1, SKP1, GCLC, NDUFS3, SEMA5A, MAPK8IP1, ANK1, ROBO3, TREML2, ADCYAP1R1, LGMN, PSMD6, KMT2A, ATP1B4, OLR1, NR3C1, TNK1, DCTN1, PIGC, WNT5A, PLA2G2A, KRT7, SPEN, NDUFA1, THAP1, RHBDD1, LGR6, HCRTR1, UGT1A9, TLN1, FGB, ANK2, GDF11, POLDIP2, CXADR, HSP90AB1, CRYZ, CHAT, ALDH18A1, FABP5, PRKCA, HSPA5, CUBN, TYRP1, GLI2, CTSZ, COLQ, ASIP, GSTK1, FUS, MAS1, CEBPD, DLG1, GRM4, CALD1, GRIN1, NR1I3, AAAS, CHRNA7, LIPG, CS, DDC, SAA1, KCNB1, CHRM3, PTGS2, AGER, TP63, EIF2AK2, ACOT7, HK1, HSD17B13, DNMT1, CUL1, WNK1, ATP2C1, CYC1, BCL3, LPA, ISYNA1, FYCO1, MS4A6A, PTPN1, NRF1, CPLX1, PPP3R1, DST, MAT2B, GPX7, ST8SIA3, NDRG1, POLR1D, FBXO9, DCUN1D1, SYP, WWC1, OPA1, KLK4, BNIP3L, HSPB2, MPO, ANKK1, TRAF2, PTGES3, MGAT3, TTPA, CD40LG, SYNGR1, KLC1, CCL2, FAS, PTPN6, SERPINA4, C1D, RNF146, CAT, CYP2B6, AKAP9, TMBIM6, BAG5, CIB1, PLAUR, LRP2, CXCR6, DDX53, CSMD1, C5AR1, IMPA1, PEBP1, EXOSC6, ELOVL7, TRPA1, DNAJB1, CACYBP, HPSE, C1QA, STX1B, SLC22A1, BCAN, ERN1, PTBP1, MAP2K2, GRP, SNX27, ADSL, SETD2, POMC, MSI1, C1R, AMN, FCER2, RIPK1, LIPA, STC1, MT-CO2, RIGI, APTX, SPON1, CRISPLD2, RAD51, CHEK2, AARS2, SLC30A6, P2RY2, CLDN5, NEIL1, CAMK2A, ACAD9, SEPHS1, GJB1, SST, TLE5, MYCN, ADA, COQ2, P2RX7, PTPRC, ACACA, DISC1, SHC3, PAXIP1, METAP2, MTIF3, MCOLN1, COL17A1, PDCD4, TNFRSF14, PTPN22, ERVW-1, BDNF, ATP5MF-PTCD1, DIABLO, SHH, SNAP23, NRG1, ESCO1, SRSF9, PHYHD1, MBP, IL6ST, SGTA, USP15, DSG2, NEFH, FYN, TNFRSF1A, LHCGR, MSRB3, DCHS2, TMEM230, NPPB, NCAM1, TIA1, CASP9, FOSB, CLN3, SEC16A, SORL1, EDNRA, CCDC82, USP3, GPR37, IL23A, BCL2, DCN, SFTPC, IL17A, GPT, ADH7, DLG2, IL13, FN1, INPPL1, ARL6IP5, GAD1, PTX3, ZFYVE26, USP24, MMP24, LOC102724197, SLC25A38, SPR, CAMP, OXR1, MMACHC, TLR5, RETN, GOLGA6A, IL15, PGF, AMBRA1, NAP1L1, SLC20A2, HSPB1, STK39, CAD, PROS1, PHLPP1, MCPH1, KDR, GORASP1, CHIT1, SIRT5, EXOC3L2, SYNJ1, TFF1, SDHB, DLG4, USP37, LIG4, IGF2, GPR17, REG3A, KREMEN1, ANGPT1, DNM3, ADCY5, PARL, SIL1, MECOM, HTR1A, PRDX1, ABL1, SMURF1, MT-ND1, TEF, TAP2, ADM, OTOF, C9orf72, NANOG, MYCL, JAG1, SMPD2, ACOT8, CD38, DOCK2, UBE2H, NAPG, GFPT1, PON3, NR4A2, MCHR1, TAS2R13, PDE1B, DGUOK, CNTF, NPPC, BRCC3, ASL, PIAS2, CTNS, HSD3B7, UCHL3, LUZP2, ALOX5, SYT11, ARG1, PPP1R9B, XPO5, RHOT1, HPS1, NUCB1, ZFHX3, SIRT6, S100A1, ABI3, MMP1, ATP6V1A, SRR, APBA1, GTF2H4, IFNAR1, MTNR1B, UTS2R, NR1H2, SIAH1, VAPB, ACHE, FRMD4A, LGALS1, GPRASP2, ACP3, GPC4, UBB, COL11A2, HS1BP3, APEH, SNCA, CD80, VPS26A, HSPB3, POU2F1, HRH3, IGFBP7, LCN2, GYPC, WWOX, HIF3A, LRRK2, PRKAR2A, MEFV, NEDD9, ANKHD1, TFEB, PAM, PIK3CA, MICB, LRP10, ARRB1, RRAS, TPH2, ATP6AP2, GCG, ADI1, GLP1R, NDUFAF2, LIFR, CDK6, TIMM23, PNPLA2, FASN, CHRM1, SARM1, PDE9A, SELENOT, PDSS1, GMFB, ATG12, CEBPZ, PSPH, CDH13, SQSTM1, NFATC2, PROK2, MET, TAL1, NCAPH2, PIK3C2B, PRDX5, MX2, HMGB1, PSIP1, GAK, SH3BP5, ANXA1, SPG11, OGG1, SRPK2, PDXK, WASF1, OPN4, BRD2, APH1A, CSF2, KIF2A, NTRK1, KL, LAMC2, SLC30A10, CD46, ATG5, MTR, CETN1, CD274, E2F1, USP1, PPP1R1B, KCTD7, SERPINF1, PDHA1, ATXN1, SLC18A3, MADD, GPR39, HOMER1, RTN3, GPX4, GAL, IFNL3, SYBU, NPPA, BHLHE40, GSTM3, GC, CALCA, ABCB6, RNF216, PROP1, TREX1, TLX2, TBK1, HTR1B, AICDA, SPTBN1, ARIH1, PGK1, ISG15, HMOX2, TMEM119, SLC40A1, IAPP, GAPDH, APCS, CD74, LRP1, HIP1R, RAPH1, ERCC8, GALNS, NTS, ERBB4, ISG20, VDAC1, TREML1, DEFA1, RET, RAD51B, SMUG1, ATAD1, CRHR1, ING1, FLNC, PIK3CB, CD200, SPG21, ADRA1A, ELAVL2, SMOX, PKM, RBM45, MT-CO3, BRINP1, IL34, EIF4EBP1, PCBP4, NOS2, MAP6, RAB5A, DYNLT3, CERS1, GRAP2, PCSK1N, NLRP1, AQP4, CDH8, PTPN4, CREB3L1, RCN1, FBXO41, SIT1, GAS6, CEACAM4, SUGT1, AFDN, CYLD, MOGAT3, SIRPA, SEL1L, SARDH, MAP1LC3B, HEPH, ROCK2, NAA25, SDHD, TRAP1, SLC32A1, KIDINS220, TNNI3, FTMT, AKT2, AZI2, WDR45, PPP1R37, TCIM, IL7, CCR7, TXNIP, GSTA4, BMP6, NPS, HHAT, CASK, HNF4A, CSTB, ARHGEF2, DPP4, MT-ATP6, PROCR, ATXN3, NOTCH1, CCR2, OGT, SERPING1, NDUFAF6, AMFR, AFF1, PDIK1L, PLEK, SEMA6A, MGLL, BUB1B-PAK6, IL1RN, SBNO1, MBL2, FGF14, CTSD, CISD2, TNFSF10, APAF1, MACF1, ATPAF2, MTRR, CYP27B1, PDE4D, TSHZ1, NELFE, SIM2, ZCWPW1, DPEP1, ILK, MGMT, AR, APOA4, DYRK1A, CHM, BRCA2, CH25H, RPSA, CA2, RRN3, PADI2, IL2RA, BGLAP, MTA1, HTR4, EIF2S2, PRKRA, BIN3, SLC33A1, CCL3, ARSA, GCH1, ELK1, SPARCL1, SPG7, GLI1, FABP3, F2R, GPHN, TACR1, SPHK2, PLD2, PTCRA, RNF41, B4GALNT1, DSPP, HSF1, ACMSD, CGA, PCBP2, PVALB, SIRT1, COX5A, NKPD1, CREB3, SAT1, PTHLH, AHI1, TICAM2, ABCA4, MTHFR, ARHGEF7, GATA2, SREBF2, MED1, ANGPT4, PABPC4, CASP2, CXCL12, EBNA1BP2, MAP1S, LTF, HHIP, RELB, USP13, ADD3, ST8SIA1, LMF2, CUX1, RRM2B, CASP7, APH1B, CD4, LMNA, KCNJ4, SNTA1, LRP5, ST3GAL2, CALCOCO2, TOR1A, GPX1, COX8A, TGFB1, PSMD2, UTRN, ATP6V1E1, SORT1, TIMP1, YY1, SLC8A1, BAX, TERT, SNCAIP, GSK3B, PDLIM5, EIF2AK4, VN1R4, ACKR3, AGO2, MAP2K7, NDUFS4, CSF1R, TNFRSF4, RFC1, CRYL1, EEF2, NCEH1, ATG13, MCL1, PGRMC1, MT-ND2, ABCC9, GSTT2B, ABCA5, MCCC1, NUBP1, SYK, TMED10, TPCN2, COPE, ADAM9, CLU, TYROBP, QPCT, PHF1, PAGR1, NFE2L2, RIN3, SETD1A, SLC1A2, LYPD5, RPS8, JUN, UNC13C, INPP5K, ACAT1, G3BP1, CWC22, ITIH4, SLC29A1, TIMM8A, CCK, UPK3B, CDKN2A, HNMT, SMS, PSD, G6PD, CTSS, UBASH3B, PLA2G6, TFB1M, CHORDC1, SLC5A2, GPR42, HIPK2, BST1, TTBK1, RING1, SOX3, ATM, INS, DLD, PHOX2B, F12, PPY, PTEN, TYMP, TRIB3, STS, NFATC3, SNRNP70, LGALS3, GLO1, RMDN1, CLOCK, OPTN, MT-ND5, CDKN2D, STUB1, USP10, SULT2A1, LEP, PDE7A, AIM2, ELAVL4, FKBP4, MASP1, VHL, SELE, CNR1, CD34, GRIN2A, PDIA3, SYN1, SGCA, CCL21, CHMP2B, FGF20, CXCL10, NECTIN2, CFDP1, PTN, NOG, VPS35, RUNX1T1, S100A10, IDO1, TLR9, CP, FOXA1, TGM1, HSD17B10, CCNF, SYNM, ATP5F1B, P2RX2, PTK2, UCN, CMA1, RAB3IP, PER2, DLL1, NFIA, C3, CRMP1, CD55, EBPL, GAP43, ENDOG, UBE3A, CIAO3, ACE, FCGR2B, TSC2, HSPB6, CRY2, APOA2, FXN, RMC1, SBNO2, NOD2, FBXO8, RAB3A, TUBA1A, PPP3CA, TNFRSF1B, NME8, GRIN2B, ESR1, PDYN, SULT1A1, ABCA2, CHEK1, AFF2, BMP2, SPHK1, RPH3A, PTGS1, RANBP2, SCIMP, FERMT2, SRRM2, KHSRP, TNK2, SMPD1, TGFB2, STAT3, ITM2B, PTGDS, AGFG1, LAMP1, GSTO2, CEACAM19, UBR4, STMN1, WAS, SOD2, CTRL, ALDH1A2, BECN1, GNAL, CHCHD10, FBXW12, TFB2M, VGF, SLC17A6, AGAP1, TNF, CDNF, NLGN1, SLC30A1, OTC, DUSP26, PRLH, CADPS2, SPAST, SPPL2A, RHOA, ACO2, NEFL, BACH1, MTOR, BRAF, FBXO2, GPR3, CNBP, RAN, SLC45A3, CCDC154, GPC1, SOCS3, DNM1L, UROD, EPRS1, AMIGO2, FMR1, PLXNA2, PDE10A, OPN1MW, ATP13A4, ITPKB, IGF2R, PPARGC1A, NAV3, CASP8, GTF2H1, GLA, EXOC4, PSMA2, DNER, PRRX2, PLEKHM1, APBB1, NOTCH2, HLA-DRA, TGFBR2, ENPEP, ABCC1, GLUD2, GZMB, MAP3K14, RPS6, SHANK2, ADH1B, RTL1, IL16, TNNI3K, MOG, UBE2I, ALS2, FIS1, TOMM20, MDM4, ACY1, PINK1, GSTM1, GABRB2, CEACAM5, LAMP3, HIF1A, GALC, TIMP2, FAAH, HDAC2, BNIP3, ALOX15, GM2A, FOXQ1, DENR, OGDH, PTGDR2, APOC3, LINGO1, YES1, FCGR3A, NMS, ADAMTSL1, IMMT, PSENEN, APP, HSPD1, CFAP97, OLFM1, GNPDA2, USP30, SLC2A13, MPZ, NFE2L1, PECAM1, STIM2, MFSD8, HTT, MMRN1, NTRK2, MAPT, CRTC1, RER1, CA8, HTRA1, HSD17B6, SHMT2, CTCF, GCA, VCP, LRP6, NR1H3, ATG7, SEZ6L2, IL21, TMPRSS6, VIP, DBH, TPT1, RGS4, OMP, VPS11, ATG16L1, NCOA6, NOTCH4, KNG1, PRDX3, ADCYAP1, CDKL5, TAOK2, CLSTN3, NCK2, C3AR1, PSMB6, EIF2B2, GPNMB, STK35, SLC14A2, LRPPRC, NUP214, LCN1, SOAT1, SLC24A4, B3GAT1, LRPAP1, BCL2A1, CDA, MFN2, FBXO7, FST, ADNP, BCR, TBP, TNMD, PDIA6, SNX3, AQP9, TM7SF2, PRDM2, FLVCR1, KEAP1, CAPN1, VPS13C, TARDBP, DNAJC10, SIRT7, MEF2D, RNF11, AXIN1, ARF3, FGF13, GRM5, APPL1, RGMA, TKT, IL2, HTR2A, CHRNA4, STH, XRCC1, CYFIP2, CD24, PAFAH1B1, DMD, TYW1B, TAC1, GLRX, DDIT3, EIF4G2, BIN2, GCHFR, B3GALT4, CCS, NDRG2, HSD11B1, TRIP4, IL9, CTNNB1, TRAPPC2L, BSG, HPD, CHST1, BLOC1S3, RCBTB1, SERPINA1, CYP2E1, EIF4A2, EIF2B4, PICALM, NRN1, TPX2, STIM1, BCKDK, TCOF1, CAB39L, NPTX1, TNFAIP1, ATOX1, CCL11, EIF4E, PDPK1, DRD2, CBLL2, C4A, SH3GL2, TAT, TH, RTN1, TRH, GRIA3, HHEX, MYOC, ECD, BORCS7, BCL2L11, EIF3A, SLCO6A1, TMED9, MT-ND6, CHRM2, NFKB1, CHDH, BLVRA, DNM2, PPIG, SLC22A5, HSP90AA1, GPR141, ATF2, GPI, MMP3, PPID, FBXW8, ATR, AMD1, HDAC6, HPGDS, BRAP, TLR4, LAMA1, KLF9, FGF2, CAV1, IL18, SDS, ABCG1, CSF1, CD40, RPL32, ASCL1, BAG1, LY6E, RTL10, INSRR, STBD1, CXCR4, SMAD2, RELN, MYLK, MFAP1, ASAP1, PTPA, TSC22D3, CHCHD2, NDUFAB1, ALAD, PAWR, TFAM, FKBP3, CD8A, NDUFA2, ARC, ITPR1, PRKD1, PLB1, HARS1, RNH1, HAPLN2, DKK1, MTFMT, NPTX2, MME, MPRIP, DMRT1, HMGCR, FOXP3, YWHAZ, SLC18A2, TREM1, GSAP, DNMT3B, DRD5, PLD1, AGTR2, PRL, TRPM2, AGPS, PPP1R2, ALPP, FCN2, ACE2, MAP2, SH3RF1, IDE, PEA15, EHMT1, ZAP70, FGFR3, NRBF2, NRTN, VCAM1, ALK, ANKRD50, CRYGD, CCKBR, ATXN2, RXRA, HCLS1, DMPK, USP9X, RMDN3, RAB4A, FAF1, TUFM, PDGFB, SLC2A14, CELF2, SATB1, SYVN1, ASTN2, FRY, GDF15, MBD5, PIEZO1, PLA2G1B, PCK1, DUSP6, PSAP, CABIN1, APOD, ACO1, GRHL3, NR0B2, SPP1, SPN, NXF1, SLPI, PDC, APOE, WASHC5, C19orf12, GABBR1, ITGB2, IL9R, MCF2L, MVP, MARK1, PHB1, NES, TPO, PARK7, GH1, CDCA5, GPR143, DNAJC1, CSNK1E, ADAMTS13, DNAJC5, FKBP10, CNTN2, NT5E, CFB, ATN1, CD59, BMS1, CSNK1D, ADA2, PRKAB1, BRI3, MAPK10, PLTP, CHPT1, NEUROD1, USP40, SNAP91, HTR2C, ACAD8, KIF21B, FSIP1, RAB39B, CD180, OR10A4, LNPEP, SERPINB6, INSR, ELN, IL33R, TFPI, HDAC4, MOAP1, PARP1, ARID2, TSPOAP1, TLCD3B, CSPG4, EEF1A2, ASIC2, STXBP1, SCGN, ST8SIA4, FBXW7, TGFBR1, NEDD4, TRAPPC4, RBMS3, ATP7A, CRP, PLXNA4, KDM6B, MAP1B, VPS29, L1CAM, CLASRP, SCLY, BIN1, FGF23, COX10, PRNP, MTDH, CISD3, AKR1A1, EDAR, UNC5C, CALCR, ADRB2, PILRA, SCG3, PCP4, ARRB2, TRIM41, NCAPG2, EZH2, LIG3, RANBP9, DPP6, NUCLEOLIN, ARPC3, ADAM10, ITSN1, ATP1A3, GLIS3, TXN, SLC11A2, KLF4, MPHOSPH6, PEDS1, FLG, PROC, LSR, TGS1, NRXN2, PDE5A, BACE2, CBLC, TOM1, CYP3A4, NR1I2, HSPA14, ADAM30, FAT1, ITGAL, BCAM, TREM2, CTSB, CALR, DNAJB9, EIF2B3, TLN2, IRS1, DDIT4, UGCG, IRS2, CTSL, CES1, APBB2, APRT, ADAP1, AKAP6, NTN1, TRAF6, TRIO, GDF2, SSTR4, CNTNAP2, ADARB2, DRD1, GPRASP3, PPP2R2B, SORD, PZP, PRKN
